Paper: PMC5428698
Source: Rummagene, which extracts columns of genes from supplementary tables. Genes are given as human symbols even where the study used another organism, and not in the table's order.

Column: 41598_2017_Article_516.nxml--WT
Caption: time PCR and by microarray for the experimentally validated genes, as shown in Table **3**  Table showing Fold change in gene expression for selected genes with Real time PCR and MicroarrayGDF15ANKRD1NUPR1CD63ABCA1XPCNME1PCNASLC2A3TRP63AREGCTGFHMOX1DUSP1
Genes (21): ACTC1, ALAS2, ALDH1A1, APOA2, ATP2A2, BEX2, CAVIN2, COL3A1, DOCK6, HPGD, IFI27, INMT, MB, MT-ND4L, MYL7, NPPA, OGN, SLN, TAX1BP1, TCAP, TTR

Column: 41598_2017_Article_516.nxml--Genes
Genes (13): ABCA1, ANKRD1, AREG, CCN2, CD63, DUSP1, GDF15, HMOX1, NME1, NUPR1, PCNA, SLC2A3, XPC
